Paper: PMC10903350
Gene lists read by software from the paper's tables and supplementary files (Rummagene). Names were converted to human gene symbols, whatever the organism studied; row order is not kept.

Column: peerj-12-17006-s006.pdf-1-Unnamed_0
Genes (7): ABCA12, C1orf21, COBLL1, RAB11A, RBMS1, RORA, TJP1

Column: peerj-12-17006-s006.pdf-2-SLC35F2
Genes (22): ADD3, ANK3, CAMK1D, CCNY, CERS6, CYFIP1, FOXN3, FRMD6, GAS7, JMJD1C, KAZN, MAP2, MAPK8, MREG, MYO5B, NEBL, PARD3, SCP2, SETBP1, SPTBN1, TMOD3, TSHZ2
